Paper: PMC6424562
Gene lists read by software from the paper's tables and supplementary files (Rummagene). Names were converted to human gene symbols, whatever the organism studied; row order is not kept.

Column: elife-42549-supp12.xlsx-Hits-Coding_Genes
Caption: matched a noncoding location within chromosome 8 (chr8:93022800) (Figure 5E and Figure 5G and **Supplementary file 12**)  Annotation list of validated coding TGW hits
Genes (155): ABHD17C, ABL1, ACTL8, ADAM30, ADCY9, ADK, AHSG, AKAP6, ALDH1A2, ANKIB1, ANTXR2, APOL5, ARHGAP26, ARL15, ASAP2, ASPH, ATP6V0A2, AUTS2, BDP1, C14orf93, CABIN1, CACNA1C, CACNB2, CDH22, CFAP70, CHST3, CLNS1A, CPED1, CYSLTR2, DCAF8L2, DCLRE1A, DLGAP1, DNAH11, DNAJC6, DNMBP, DOC2A, DOCK1, DOCK4, DSCAM, DST, EDIL3, EHBP1, ELAVL1, ENTHD1, EPHA3, EPHB1, ESRRG, FAM13C, FANCA, FANCE, FBN1, FHIT, FOLR1, FOXN3, GALNTL6, GBP3, GHRH, GLIS3, GOLGA3, GPR156, GRM1, GSK3B, HK2, HOMER1, HSPA12A, IL3RA, INA, INCENP, INSR, INTU, IRAG1, IRF5, ITGB1, ITPK1, KCNJ18, KLHL32, LAMA3, LDLR, LIPA, LNX2, LRCH1, MACROH2A1, MAP2K6, MAPKAPK3, ME3, MECOM, MGAT4C, MPPED1, MRPS9, MTBP, NAALAD2, NAV3, NINL, NPLOC4, NTM, OSTN, PARPBP, PCBD2, PDE4DIP, PDE8A, PHACTR2, PLCH1, PLEKHG1, PLGRKT, POLE2, PPM1H, PPP2R3A, PRDM16, PRKCE, PRKN, PSMA8, PTK2B, PUS7, RAET1G, RBFOX3, RGS9, RIN3, RMDN1, ROBO1, RPS6KA2, SCMH1, SEC24B, SEMA6D, SGMS1, SLC16A7, SLC37A3, SLC46A1, SLC6A3, SLC9A8, SMARCA4, SNTG1, SPTBN1, STAB2, STK3, STX8, TAB2, TBC1D31, TBL1Y, TGFA, TM9SF4, TMEM74, TRAPPC8, TRERF1, TRPV5, USP49, USP6NL, UST, VWA8, WWC1, ZFP64, ZIC1, ZNF107, ZNF365, ZNF385C, ZNF618

Column: elife-42549-supp12.xlsx-Target-Unnamed_0
Caption: matched a noncoding location within chromosome 8 (chr8:93022800) (Figure 5E and Figure 5G and **Supplementary file 12**)  Annotation list of validated coding TGW hits
Genes (157): ABHD17C, ABL1, ACTL8, ADAM30, ADCY9, ADK, AHSG, AKAP6, ALDH1A2, ANKIB1, ANTXR2, APOL5, ARHGAP26, ARL15, ASAP2, ASPH, ATP6V0A2, AUTS2, AVPR2, BDP1, C14orf93, CABIN1, CACNA1C, CACNB2, CDH22, CFAP70, CHST3, CLNS1A, CPED1, CYSLTR2, DCAF8L2, DCLRE1A, DLGAP1, DNAH11, DNAJC6, DNMBP, DOC2A, DOCK1, DOCK4, DSCAM, DST, EDIL3, EHBP1, ELAVL1, ENTHD1, EPHA3, EPHB1, ESRRG, FAM13C, FANCA, FANCE, FBN1, FHIT, FOLR1, FOXN3, GALNTL6, GBP3, GHRH, GLIS3, GOLGA3, GPR156, GRM1, GSK3B, HK2, HOMER1, HSPA12A, IL3RA, INA, INCENP, INSR, INTU, IRAG1, IRF5, ITGB1, ITPK1, KCNJ18, KLHL32, LAMA3, LDLR, LIPA, LNX2, LRCH1, MACROH2A1, MAP2K6, MAPKAPK3, ME3, MECOM, MGAT4C, MPPED1, MRPS9, MTBP, NAALAD2, NAV3, NINL, NPLOC4, NTM, OSTN, PARPBP, PCBD2, PDE4DIP, PDE8A, PHACTR2, PLCH1, PLEKHG1, PLGRKT, POLE2, PPM1H, PPP2R3A, PRDM16, PRKCE, PRKN, PSMA8, PTK2B, PUS7, RAET1G, RBFOX3, RBM27, RGS9, RIN3, RMDN1, ROBO1, RPS6KA2, SCMH1, SEC24B, SEMA6D, SGMS1, SLC16A7, SLC37A3, SLC46A1, SLC6A3, SLC9A8, SMARCA4, SNTG1, SPTBN1, STAB2, STK3, STX8, TAB2, TBC1D31, TBL1Y, TGFA, TM9SF4, TMEM74, TRAPPC8, TRERF1, TRPV5, USP49, USP6NL, UST, VWA8, WWC1, ZFP64, ZIC1, ZNF107, ZNF365, ZNF385C, ZNF618

Column: elife-42549-supp14.xlsx-Sheet1-Unnamed_1
Caption: ERCC3-expressing fibroblasts group as the most significant hit (p-value of 6.11E-17) (Figure 5H–I and **Supplementary file 14**)  List of coding hits - molecular signature analysis
Genes (146): ABL1, ACTL8, ADAM30, ADCY9, ADK, AHSG, AKAP6, ALDH1A2, ANKIB1, ANTXR2, APOL5, ARHGAP26, ARL15, ASAP2, ASPH, ATP6V0A2, AUTS2, AVPR2, BDP1, C14orf93, CABIN1, CACNA1C, CACNB2, CDH22, CHST3, CLNS1A, CYSLTR2, DCLRE1A, DLGAP1, DNAH11, DNAJC6, DNMBP, DOC2A, DOCK1, DOCK4, DSCAM, DST, EDIL3, EHBP1, ELAVL1, ENTHD1, EPHA3, EPHB1, ESRRG, FAM13C, FANCA, FANCE, FBN1, FHIT, FOLR1, FOXN3, GALNTL6, GBP3, GHRH, GLIS3, GOLGA3, GPR156, GRM1, GSK3B, HK2, HOMER1, HSPA12A, IL3RA, INA, INCENP, INSR, INTU, IRAG1, IRF5, ITGB1, ITPK1, KLHL32, LAMA3, LDLR, LIPA, LNX2, LRCH1, MACROH2A1, MAP2K6, MAPKAPK3, ME3, MECOM, MGAT4C, MPPED1, MRPS9, MTBP, NAALAD2, NAV3, NINL, NPLOC4, NTM, OSTN, PCBD2, PDE4DIP, PDE8A, PDE8B, PHACTR2, PLCH1, PLEKHG1, POLE2, PPM1H, PPP2R3A, PRDM16, PRKCE, PSMA8, PTK2B, PUS7, RAET1G, RBFOX3, RBM27, RGS9, RIN3, ROBO1, RPS6KA2, SCMH1, SEC24B, SEMA6D, SGMS1, SLC16A7, SLC37A3, SLC46A1, SLC6A3, SLC9A8, SMARCA4, SNTG1, SPTBN1, STAB2, STK3, STX8, TAB2, TBL1Y, TGFA, TM9SF4, TMEM74, TRAPPC8, TRERF1, TRPV5, USP49, USP6NL, UST, WWC1, ZFP64, ZIC1, ZNF107, ZNF365, ZNF618

Column: elife-42549-supp3.xlsx-Sheet1-name
Caption: revealed the absence of C bias from the nonrandom DUB library (Figure 2C and **Supplementary file 3**)  3Cs-gRNA DUB library - NGS analysis including total read counts of DUB library
Genes (109): ATXN3, ATXN3L, BAP1, BRCC3, COPS5, COPS6, CYLD, JOSD1, JOSD2, MPND, MYSM1, OTUB1, OTUB2, OTUD1, OTUD3, OTUD4, OTUD5, OTUD6A, OTUD6B, OTUD7A, OTUD7B, OTULIN, PAN2, PSMD14, STAMBP, STAMBPL1, TNFAIP3, UCHL1, UCHL3, UCHL5, USP1, USP10, USP11, USP12, USP13, USP14, USP15, USP16, USP17L1, USP17L10, USP17L11, USP17L12, USP17L13, USP17L15, USP17L17, USP17L18, USP17L19, USP17L2, USP17L20, USP17L21, USP17L22, USP17L24, USP17L25, USP17L26, USP17L27, USP17L28, USP17L29, USP17L3, USP17L30, USP17L4, USP17L5, USP17L7, USP17L8, USP18, USP19, USP2, USP20, USP21, USP22, USP24, USP25, USP26, USP27X, USP28, USP29, USP3, USP30, USP31, USP32, USP33, USP34, USP35, USP36, USP37, USP38, USP39, USP4, USP40, USP42, USP43, USP44, USP45, USP46, USP47, USP48, USP49, USP5, USP50, USP51, USP54, USP6, USP7, USP8, USP9X, USP9Y, VCPIP1, YOD1, ZC3H12A, ZRANB1

Column: elife-42549-supp5.xlsx-T0_T11_res_gene_summary-id; elife-42549-supp5.xlsx-T0_T21_res_gene_summary-id; elife-42549-supp5.xlsx-T11_T21_res_gene_summary-id; elife-42549-supp6.xlsx-Enrichment_T11-gene; elife-42549-supp6.xlsx-Enrichment_T21-gene; and 3 more
Caption: of log2-fold changes with associated p-values (Figure 3C–E and Figure 3—figure supplement 3D–H and **Supplementary file 5**)  3Cs-gRNA DUB screen - NGS analysis using MAGeCK
Genes (114): ATXN3, ATXN3L, BAP1, BRCC3, COPS5, COPS6, CYLD, JOSD1, JOSD2, MINDY1, MINDY2, MINDY3, MINDY4, MINDY4B, MPND, MYSM1, OTUB1, OTUB2, OTUD1, OTUD3, OTUD4, OTUD5, OTUD6A, OTUD6B, OTUD7A, OTUD7B, OTULIN, PAN2, PSMD14, STAMBP, STAMBPL1, TNFAIP3, UCHL1, UCHL3, UCHL5, USP1, USP10, USP11, USP12, USP13, USP14, USP15, USP16, USP17L1, USP17L10, USP17L11, USP17L12, USP17L13, USP17L15, USP17L17, USP17L18, USP17L19, USP17L2, USP17L20, USP17L21, USP17L22, USP17L24, USP17L25, USP17L26, USP17L27, USP17L28, USP17L29, USP17L3, USP17L30, USP17L4, USP17L5, USP17L7, USP17L8, USP18, USP19, USP2, USP20, USP21, USP22, USP24, USP25, USP26, USP27X, USP28, USP29, USP3, USP30, USP31, USP32, USP33, USP34, USP35, USP36, USP37, USP38, USP39, USP4, USP40, USP42, USP43, USP44, USP45, USP46, USP47, USP48, USP49, USP5, USP50, USP51, USP54, USP6, USP7, USP8, USP9X, USP9Y, VCPIP1, YOD1, ZC3H12A, ZRANB1

Column: elife-42549-supp13.xlsx-Target-Unnamed_0
Caption: noncoding location within chromosome 8 (chr8:93022800) (Figure 5E and Figure 5G and Supplementary file 12–**13**)  Annotation list of validated noncoding TGW hits
Genes (1629): A2M, ABHD4, ABI1, ABRA, ABTB2, ACADL, ACBD5, ACCS, ACCSL, ACKR3, ACP6, ACTBL2, ACTRT2, ACYP2, ADAM17, ADAM28, ADAM29, ADAM30, ADAM7, ADAMDEC1, ADAMTS16, ADARB2, ADAT2, ADCY1, ADCY7, ADCY9, ADGB, ADGRG2, ADGRG6, ADIPOR1, ADIRF, ADNP, ADO, ADSS2, AFG2A, AFTPH, AGAP1, AGBL3, AGTR1, AICDA, AIG1, AK3, AKAP10, AKAP12, AKR1B1, AKR1B10, AKR1B15, AKR1C1, AKR1C2, AKR1C3, AKR1E2, AKT3, ALDH1A1, ALDH3A1, ALDH3A2, ALDH7A1, ALDH9A1, ALDOA, ALG2, ALKBH3, ALPG, ALPI, ALPP, ALX4, AMELX, AMER1, AMOTL2, AMY1A, AMY1B, AMY1C, AMY2A, AMY2B, ANAPC13, ANAPC15, ANAPC16, ANGPT1, ANGPTL5, ANKRD26, ANKRD34B, ANKRD50, ANKS6, ANXA1, ANXA13, ANXA2, ANXA7, APBB1IP, API5, APIP, APOBEC2, APOH, AR, ARAP2, ARGLU1, ARHGAP10, ARHGAP42, ARHGAP6, ARHGEF11, ARHGEF16, ARHGEF5, ARHGEF9, ARID1B, ARID5B, ARRDC5, AS3MT, ASAP2, ASB12, ASB18, ASB3, ASB5, ASCC1, ASCL1, ASXL2, ATAD1, ATAD2, ATF3, ATOX1, ATP10A, ATP1A1, ATP23, ATP5MC1, ATP5MK, ATP5PF, ATP6AP2, ATP6V0A1, ATP6V1B2, ATP6V1F, ATP6V1G3, ATP8A1, ATXN10, ATXN3, ATXN7L3B, AUH, AUTS2, AVIL, AVPR1A, AXIN2, B3GALNT1, B4GALT5, BACH2, BAG2, BARD1, BATF3, BCAS4, BCHE, BCL2L15, BCL9, BCLAF3, BCOR, BDP1, BECN2, BEGAIN, BEND4, BEND6, BICC1, BIVM, BIVM-ERCC5, BLOC1S6, BMP5, BMP8B, BNIP2, BNIP3, BNIP3L, BORA, BPGM, BRD7, BTG1, C10orf105, C10orf143, C11orf96, C12orf42, C1QTNF9B, C1orf53, C21orf91, C2CD4A, C2CD4B, C3orf18, C3orf38, C5orf15, C5orf24, C5orf34, C6orf120, C7orf33, C9orf40, CA10, CA13, CABCOCO1, CABYR, CACNA2D2, CACUL1, CADM2, CAGE1, CALCOCO2, CALD1, CALHM2, CALN1, CAMK1G, CAP1, CAPS2, CAPZA1, CARD14, CARNMT1, CARTPT, CASK, CASP8AP2, CASQ2, CAT, CATSPER3, CATSPERE, CAVIN1, CCBE1, CCDC126, CCDC190, CCDC191, CCDC195, CCDC6, CCDC82, CCDC86, CCK, CCKAR, CCL25, CCM2, CCN4, CD2, CD320, CD34, CD40, CD44, CD46, CD55, CD58, CD69, CD82, CDC37L1, CDCA2, CDCA7, CDH10, CDH12, CDH20, CDH22, CDH23, CDH6, CDH9, CDKAL1, CDKL4, CDRT15L2, CDY2A, CDY2B, CEBPB, CENPP, CEP112, CEP120, CEP152, CEP170, CEP44, CEP57, CEP63, CEP78, CEP95, CERS4, CFAP52, CFAP70, CFAP91, CGGBP1, CHAC2, CHD1L, CHD2, CHGA, CHMP2B, CHMP4C, CHMP6, CHODL, CHST3, CIBAR1, CIMIP6, CIRSR, CISD1, CISH, CLCNKA, CLCNKB, CLDN20, CLDND1, CLEC2D, CLEC4A, CLEC4D, CLEC4E, CLEC6A, CLGN, CLHC1, CLPB, CLRN3, CMSS1, CMYA5, CNEP1R1, CNKSR2, CNNM2, CNTN3, CNTN5, CNTNAP2, COASY, COBL, COL14A1, COL15A1, COL21A1, COL4A4, COL6A3, COL8A1, COPS2, COPS7B, COPS8, CORO7-PAM16, COX11, COX17, COX20, COX7A2L, COXFA4L3, CPA3, CPB1, CPLX4, CPOX, CPS1, CPSF2, CPSF3, CR1, CR1L, CR2, CRB1, CREBBP, CSNK1G3, CSNK2A2IP, CT47A1, CT47A2, CT47A3, CT47A4, CTAGE8, CTDSP2, CTNNA2, CTNNB1, CTSA, CTTNBP2NL, CTXN1, CTXN2, CUL1, CUL3, CUTA, CXCL14, CXXC5, CXorf38, CYB5R1, CYCS, CYP2C18, CYP2C19, CYP2C8, CYP2C9, CYREN, CYSTM1, DAAM2, DACH1, DACT2, DAD1, DAOA, DAXX, DCAF1, DCAF12L1, DCAF12L2, DCAF4L1, DCANP1, DCBLD2, DCD, DCDC2, DCHS1, DCN, DDC, DDIT4, DDX1, DDX20, DDX3X, DDX3Y, DDX46, DEFB108B, DEFB112, DEFB131B, DENND10, DENND1B, DEPDC1B, DEPTOR, DERL1, DESI2, DHRS7C, DIO3, DIPK2B, DIS3, DIS3L2, DLK1, DMD, DNAJB12, DNAJB9, DNAJC9, DNASE1, DNMT3A, DOC2A, DOCK10, DOCK3, DOCK4, DOCK5, DOK2, DPP9, DPY19L2, DPYD, DPYSL2, DRAM1, DRC11, DRC8, DRD3, DROSHA, DSP, DST, DTHD1, DTL, DTNB, DUSP21, DUT, DYNC1H1, E2F3, E2F5, E2F6, EBF2, EBF3, EBLN2, ECD, EDA2R, EDNRA, EEA1, EFHB, EFHC1, EFHC2, EFNB1, EFNB2, EFR3B, EGFR, EGR2, EHF, EID1, EIF1AX, EIF2AK4, EIF3A, EIF3E, EIF5AL1, ELAVL1, ELF5, ELOVL7, EMB, EMC2, EML4, EML6, EMX2, ENDOV, ENKUR, EPB41, EPHA7, EPHB1, EPYC, ERBB4, ERCC5, ERCC8, ERLEC1, ERP44, ETV3, ETV3L, EVA1A, EXO1, EXT2, EZH2, F13A1, FAABTP, FAAH2, FAM124B, FAM131C, FAM135B, FAM13C, FAM149B1, FAM151B, FAM174B, FAM204A, FAM221A, FAM25A, FAM47A, FAM90A1, FAM91A1, FARS2, FASTKD4, FAT2, FAT3, FAT4, FBLIM1, FBLN1, FBN1, FBN3, FBXO32, FBXO8, FBXW7, FCRL1, FCRL2, FCRL3, FCRL4, FCRL5, FEM1A, FER1L6, FGF10, FGF9, FHIP1A, FIGNL1, FILIP1L, FIMP1, FLNC, FMO5, FOLR1, FOLR2, FOLR3, FOXB1, FOXI2, FOXR2, FRG2C, FRMD1, FRMPD4, FSHR, FSIP1, FSTL1, FSTL4, FTHL17, FUCA2, FUNDC1, FUT9, FZD10, G0S2, G3BP1, GABBR2, GABPA, GABRA5, GABRB3, GABRG3, GAD2, GALNT12, GALNT17, GAP43, GAPT, GAREM2, GARIN4, GATB, GBE1, GBX2, GCFC2, GDA, GFRA2, GFRAL, GJA10, GJA5, GJA8, GK, GLIPR1L1, GLIPR1L2, GLIS2, GLIS3, GLP2R, GLRA1, GLRA3, GLRX3, GLT1D1, GLUD1, GLUD2, GM2A, GNA13, GNAQ, GNPDA2, GNRH1, GOLGA5, GON7, GPBP1, GPC2, GPC5, GPHB5, GPHRB, GPM6A, GPR12, GPR15, GPR156, GPR158, GPR176, GPR34, GPR75, GPR75-ASB3, GPR82, GRAMD1C, GRAMD2B, GRB10, GREB1, GRIA3, GRXCR1, GSDME, GSG1L2, GSK3B, GSX1, GTF2A1L, GTF2B, GTF2H2, GTF3A, GUF1, GXYLT2, GYG1, HADHA, HADHB, HAS2, HBEGF, HCCS, HCN1, HDGFL1, HEATR3, HELLS, HEMK1, HEPH, HGD, HIF1A, HIRIP3, HIVEP2, HLF, HLTF, HMG20A, HMGCLL1, HMGCS2, HNRNPU, HOMER1, HOXB13, HOXB8, HOXB9, HPGD, HRH4, HS2ST1, HSD17B1, HSD17B12, HSFY1, HSFY2, HSP90AA1, HSPA4, HSPA4L, HSPB7, HTR1F, IAH1, IARS1, ICE1, ICE2, ID2, ID4, IDI1, IFRD1, IFTAP, IGF1, IGFBP1, IGFBP3, IGIP, IGSF3, IKZF2, IL17A, IL17F, IL40, ILK, IMMP2L, IMPACT, INA, INO80E, INPPL1, INTS10, INTU, IPMK, IRF5, IRS1, IRX1, IRX2, IRX4, ISL1, ITGA6, ITGB1BP1, ITPK1, IYD, JAKMIP3, JAM2, JMJD1C, JRKL, KAT2B, KCNB1, KCNC2, KCND3, KCNG3, KCNH5, KCNV2, KCP, KCTD8, KCTD9, KDM4B, KDM5B, KDM5D, KDM6A, KERA, KHDRBS3, KIAA0930, KIAA1586, KIDINS220, KIF14, KIF25, KIF26B, KIF2B, KIF3C, KIF6, KIFC1, KLF6, KLF8, KLHL1, KLHL12, KLHL38, KLLN, KLRB1, KLRF1, KLRG1, KRABD4, KRTAP5-10, KRTAP5-11, KRTAP5-7, KRTAP5-8, KRTAP5-9, KY, KYAT3, LACRT, LACTB, LAMB3, LAMTOR1, LANCL1, LANCL2, LAPTM5, LAS1L, LGALS9B, LGALSL, LGMN, LHCGR, LHX9, LIG4, LINGO1, LMAN1, LMO4, LMX1A, LNX2, LPIN1, LPL, LRATD1, LRBA, LRFN2, LRIG2, LRIG3, LRP12, LRRC37A3, LRRC4C, LRRC52, LRRC58, LRRC69, LRRC71, LRRCC1, LRRN3, LRRTM4, LSMEM1, LTV1, LUM, LY86, LYN, LYPLA1, LYSET, LYZL4, LZTS1, M6PR, MAB21L2, MAB21L3, MACROH2A1, MAGEB1, MAGEB4, MAGEC1, MAGEC2, MAGEC3, MAGEH1, MAGI3, MAML2, MAML3, MANEA, MANF, MAOA, MAOB, MAP1B, MAP1LC3C, MAP3K15, MAP3K20, MAP3K7, MAP4K3, MAP7D2, MAPKAPK3, MASTL, MATN1, MBOAT1, MBOAT2, MC4R, MCCC2, MCM3, MCTP2, MDH1, MECR, MED10, MED14, MEGF6, MEPCE, MFSD2A, MFSD6L, MFSD8, MGARP, MGAT4D, MGMT, MGST2, MGST3, MICU2, MID1, MINPP1, MIPEP, MKI67, MLPH, MLX, MMEL1, MMP1, MMP10, MMP12, MMP13, MMP20, MMP27, MMP3, MMP7, MMP8, MMP9, MOAP1, MOCS1, MON2, MOS, MOV10, MPC1L, MRLN, MRPL13, MRPL15, MRPL17, MRPL19, MRPL39, MRPL57, MRPS16, MRPS27, MRPS30, MS4A1, MS4A10, MS4A12, MS4A13, MS4A14, MS4A15, MS4A18, MS4A5, MS4A8, MSL3, MSN, MSS51, MTBP, MTHFD1L, MTIF2, MTIF3, MTMR2, MTMR8, MTNR1B, MTX3, MUCL1, MYCL, MYCN, MYDGF, MYEF2, MYL1, MYO1G, MYO3A, MYOG, MYOZ1, MZT1, NAA15, NACAD, NAGLU, NAIP, NALF1, NANOS1, NAT10, NBAS, NBDY, NBPF12, NBPF26, NCAM2, NCOA5, NCOR2, NDFIP2, NDP, NDRG1, NDUFAF2, NDUFB1, NDUFB4, NDUFC1, NDUFS6, NEFL, NEFM, NEK7, NENF, NEURL2, NEUROD4, NEUROG1, NFIL3, NFYA, NHLH2, NIT2, NKAIN1, NKD1, NKIRAS1, NKX2-6, NKX3-1, NLGN4Y, NLRP2B, NMD3, NMRK1, NMUR1, NMUR2, NNT, NOBOX, NOC3L, NOL8, NOTCH2, NOX3, NPM2, NPPC, NPTX1, NPY, NR0B1, NR1I2, NR4A3, NR5A2, NRBF2, NRG2, NRN1, NRSN1, NRXN1, NSL1, NT5C2, NTAQ1, NTN1, NTNG1, NTSR2, NUDT4, NUDT6, NUF2, NUP37, NUTM2A, NUTM2B, NUTM2D, NUTM2E, NWD2, NYAP2, NYX, OARD1, OCA2, OGN, OLA1, OMD, OPHN1, OR10A2, OR10A5, OR10A7, OR2A1, OR2AG1, OR2AG2, OR4C11, OR4C16, OR4C6, OR4P4, OR4S2, OR5D13, OR5D14, OR5D18, OR5D3, OR5L1, OR6A2, OR6C74, OR6J1, OR9K2, OSBPL1A, OSBPL3, OTOL1, OTUD6B, OXA1L, OXCT2, OXR1, PACC1, PAH, PAIP1, PALMD, PAM16, PAMR1, PAPSS2, PAQR8, PARD6B, PARP8, PARPBP, PBX1, PCBD2, PCDH20, PCDH7, PCDH9, PCGF6, PCIF1, PDCD11, PDE1B, PDE2A, PDE4D, PDE6D, PDHA1, PDHX, PDK1, PDP1, PDSS1, PDZD8, PDZRN3, PEAK1, PEAR1, PEDS1, PEDS1-UBE2V1, PELI1, PEX3, PFDN1, PFKP, PGCKA1, PGR, PHACTR2, PHAX, PHC1, PHF1, PHF10, PHKA2, PHOX2A, PHTF1, PHYHIPL, PIBF1, PIGN, PIK3R5, PIK3R6, PILRA, PILRB, PITRM1, PITX1, PIWIL1, PKDCC, PKHD1, PKN2, PLCE1, PLD5, PLEKHG1, PLEKHG7, PLIN3, PLK2, PLK4, PLPP6, PLPPR4, PLPPR5, PLSCR1, PLSCR5, PLTP, PLXNA2, PMAIP1, PMCH, PNMA2, POLR1D, POM121, POM121L12, POMC, POPDC2, POU1F1, POU4F2, PP2D1, PPFIA4, PPIAL4A, PPIL4, PPM1H, PPM1J, PPM1L, PPP1R12B, PPP1R14C, PPP1R1A, PPP1R2C, PPP1R35, PPP2R2A, PPP2R2D, PPP2R3A, PPP2R5A, PPP2R5C, PPP2R5E, PPP3CB, PPP4C, PPP4R2, PPT1, PRAC1, PRAC2, PRDM16, PRDM6, PRDM9, PRKAB2, PRKCA, PRL, PRLH, PRLHR, PRMT6, PRMT9, PRPS2, PRR32, PRSS48, PRXL2B, PSAP, PSAT1, PSD2, PSMA8, PSME4, PSTPIP1, PTBP2, PTCD2, PTCHD3, PTEN, PTGFRN, PTGIS, PTMA, PTPN1, PTPN22, PTPRC, PTPRE, PTPRS, PTPRU, PUM1, PUM3, PURA, PVRIG, PZP, QTRT2, RAB10, RAB11FIP2, RAB21, RAB23, RAB32, RAB33B, RAB3C, RAB5A, RAB6B, RAB8B, RABGEF1, RABIF, RAD54L2, RAET1G, RAET1L, RAG1, RAG2, RALYL, RAMP3, RAPGEF4, RASGRP1, RASL11A, RAX, RBIS, RBM12B, RBM15B, RBM26, RBMXL1, RBPJ, RCN2, REEP3, REG1A, REG1B, REG3A, REG3G, REG4, RELCH, RELL1, RFX3, RGL2, RGMA, RGS4, RGS5, RGS9, RHBDD1, RHOJ, RIBC2, RIN3, RIOK1, RIPOR3, RLF, RNF114, RNF144A, RNF152, RNF213, ROBO1, ROBO2, ROR2, RORA, RORB, RP1, RPEL1, RPL15, RPL21, RPS20, RPS27A, RPS27L, RPS3A, RPS6KA3, RPTOR, RRAGB, RREB1, RSBN1, RSPO2, RTKN2, RTL1, RTN4, RUMY2, RUNX1T1, RWDD3, RXRG, RXYLT1, RYBP, RYK, SACS, SAMD5, SAMTOR, SASH1, SBDS, SCAF8, SCAPER, SCOC, SDC3, SDCCAG8, SEC14L1, SEC22B, SEC22C, SEC61B, SEC61G, SECISBP2L, SELENOF, SEMA6D, SEPTIN9, SERF1A, SERINC5, SERPINE2, SERPINI2, SERTAD2, SETD7, SFTPA1, SFTPA2, SFTPD, SFXN4, SGCG, SGO1, SGSH, SH2D1A, SH3BP4, SH3D19, SH3GLB1, SH3KBP1, SHC4, SHISA3, SHLD2, SHQ1, SI, SIRAL2, SKA3, SKP1, SLA, SLC10A2, SLC10A5, SLC10A7, SLC12A1, SLC12A5, SLC16A1, SLC16A7, SLC16A9, SLC18A1, SLC1A1, SLC1A2, SLC1A4, SLC22A15, SLC24A4, SLC24A5, SLC25A24, SLC25A31, SLC25A48, SLC26A11, SLC26A7, SLC30A4, SLC30A9, SLC35G1, SLC36A1, SLC36A2, SLC36A3, SLC47A2, SLC7A7, SLC8A1, SLC9A8, SLCO2A1, SLITRK1, SLITRK3, SLITRK4, SLITRK5, SLITRK6, SLX4, SMC1B, SMN1, SMO, SMOC2, SMURF2, SMYD3, SNAI1, SNAPC1, SNAPC2, SNF8, SNTB1, SNX16, SNX7, SNX9, SOX17, SOX4, SP3, SP9, SPAG16, SPANXD, SPANXN1, SPANXN2, SPANXN3, SPANXN4, SPARC, SPATA2, SPATA31D1, SPATA31D3, SPATA31D4, SPATA4, SPATA45, SPATA6L, SPCS3, SPDYE3, SPECC1, SPEN, SPIN2A, SPIN2B, SPIN3, SPIN4, SPMIP1, SPMIP10, SPMIP3, SPMIP4, SPOCK2, SPRED1, SPRY1, SPRY2, SPTBN1, SPTLC1, SPTSSB, SPZ1, SQOR, SRARP, SRGAP1, SRL, SRP14, SRSF4, SS18, SSR1, ST3GAL1, ST3GAL6, ST7L, STAB2, STAG2, STAG3, STARD8, STAT3, STAT5A, STAT5B, STC1, STIM2, STING1, STK31, STRA8, STX17, STX8, STXBP4, STXBP5, SUMO4, SYK, SYNGAP1, SYNJ2, SYT16, SYT2, TAB2, TAB3, TACR1, TAF10, TAF4B, TAF5, TAFA2, TAFA3, TAOK2, TAPBP, TASL, TATDN3, TBC1D12, TBC1D15, TBC1D19, TBC1D23, TBC1D31, TCERG1L, TCF7, TENM1, TENT2, TENT4B, TESPA1, TEX13C, TEX13D, TEX44, TFAM, TFAP2B, TFAP2D, TFAP4, TFB1M, TG, TGFBR1, TGFBR3L, TGS1, THBS1, THBS2, THBS4, THNSL1, THOC2, THUMPD2, TIAM2, TICAM1, TIFAB, TIGIT, TIMM44, TIPE1, TLCD3B, TLCD4, TLCD4-RWDD3, TLE1, TLE4, TLN2, TLR7, TLR8, TMC1, TMC6, TMC8, TMCO2, TMCO5A, TMEM123, TMEM132D, TMEM140, TMEM168, TMEM178A, TMEM183A, TMEM184C, TMEM200B, TMEM219, TMEM242, TMEM248, TMEM254, TMEM26, TMEM47, TMEM65, TMEM67, TMEM68, TMEM74, TMEM82, TMPRSS15, TMSB4X, TMSB4Y, TNFRSF19, TNPO3, TNRC6C, TNS3, TOM1L1, TPH2, TPK1, TPM1, TPP1, TPRG1L, TRA2A, TRAF6, TRAK1, TRAM2, TRAP1, TRHDE, TRHR, TRIB2, TRIQK, TRIT1, TRPC6, TRPM6, TSLIG3B, TSPAN3, TSPAN33, TSPO2, TSPY1, TSPY10, TSPY3, TSPY4, TSPY8, TSPYL6, TTC17, TTC29, TTC34, TTLL6, TXNDC15, TYW1, TYW1B, TYW2, UBE2D1, UBE2D2, UBE2E1, UBE2E2, UBE2NL, UBE2V1, UBE2Z, UBE3A, UBQLN2, UBR7, UFL1, UGP2, UHRF1, ULBP1, ULBP2, ULBP3, ULK2, ULK4, UNC5CL, UPK3A, UQCRHL, USP12, USP15, USP43, USP51, USP54, USP9X, USP9Y, UST, UTP18, UTY, VANGL1, VAV3, VCY, VCY1B, VDAC1, VGLL3, VIPR1, VLDLR, VOPP1, VPS13C, VPS54, VSIG4, VSIR, VSTM2A, VWC2L, WARS1, WASF3, WASHC3, WDPCP, WDR17, WDR20, WDR25, WDR27, WDR37, WDR64, WDR89, WDR91, WNT2B, WNT7B, WRAP73, XIAP, XKR4, XPO7, YIPF6, YIPF7, YME1L1, YWHAQ, ZBBX, ZBTB17, ZBTB18, ZBTB20, ZBTB22, ZBTB9, ZC3H12B, ZC3H12D, ZCWPW1, ZDHHC14, ZDHHC20, ZDHHC23, ZFAND1, ZFAND5, ZFAT, ZFPM2, ZFYVE16, ZHX1, ZHX2, ZIC1, ZIC4, ZMPSTE24, ZNF277, ZNF281, ZNF335, ZNF365, ZNF385D, ZNF451, ZNF521, ZNF608, ZNF619, ZNF620, ZNF621, ZNF654, ZNF705A, ZNF717, ZNF80, ZNFX1, ZXDA, ZXDB

Column: elife-42549-supp15.xlsx-overlap-Unnamed_1
Caption: located genes and used them to perform a molecular signature analysis (Figure 5K and **Supplementary file 15**)  List of noncoding hits - molecular signature analysis
Genes (164): ABI1, ADAM29, ADCY1, AGBL3, AKAP10, ALG2, ANGPT1, ANKRD26, ANXA1, APBB1IP, APIP, AR, ARAP2, ARID1B, ASB3, ASXL2, ATF3, ATP1A1, ATP6V0A1, ATP6V1G3, ATP8A1, ATXN7L3B, AVPR1A, BICC1, C5orf15, CALD1, CAP1, CDCA2, CDCA7, CDY2B, CEBPB, CEP170, CLEC6A, CNTN3, CNTN5, COL8A1, COPS7B, CPS1, CYP2C18, DAD1, DCBLD2, DOCK10, DRC11, EBF2, EBLN2, EDA2R, EDNRA, EFHC2, EHF, EPHA7, ERBB4, FAM90A1, FAT2, FAT4, FBLN1, FGF9, FRMPD4, FUNDC1, GAD2, GARIN4, GK, GLUD2, GPM6A, HELLS, HEPH, HOXB13, HTR1F, IARS1, IFTAP, IL17A, IL17F, INTU, IRX1, JRKL, KCNH5, KIF2B, KIF3C, KLF8, KRTAP5-11, LMO4, LMX1A, LRFN2, LRIG2, LRIG3, LRRTM4, MAB21L3, MAGI3, MAOA, MC4R, MED14, MFSD2A, MINPP1, MRPL17, MS4A13, MSL3, MUCL1, NCAM2, NCOR2, NEK7, NLGN4Y, NOX3, NPPC, NPY, NRXN1, OR2AG2, OR4C6, OR5D3, PBX1, PCDH7, PDE4D, PDZRN3, PEAK1, PELI1, PHYHIPL, PLD5, PLIN3, PMAIP1, POU1F1, PPM1H, PPP1R14C, PRLHR, PTPN1, RAB3C, RALYL, RAMP3, REG3G, RIBC2, RORA, RORB, RREB1, RSPO2, SERINC5, SGCG, SI, SLC8A1, SNX16, SP3, SPARC, SPIN4, SPTLC1, ST3GAL1, SYT16, TAB3, TCERG1L, TGFBR1, THBS4, TICAM1, TMEM68, TNRC6C, TOM1L1, TPK1, TRAK1, TRHDE, TTLL6, UBQLN2, ULBP3, ULK4, UNC5CL, USP9X, VPS13C, VPS54, XKR4, ZFAT, ZXDA
